Paper: PMC11826831
Gene lists read by software from the paper's tables and supplementary files (Rummagene). Names were converted to human gene symbols, whatever the organism studied; row order is not kept.

Column: CAM4-14-e70665.nxml-TABLE_2-Gene
Genes (7): KDR, RNF43, SOX9, NOTCH1, KMT2D, CREBBP, RIF1
